Paper: PMC9243208
Source: Rummagene, which extracts columns of genes from supplementary tables. Genes are given as human symbols even where the study used another organism, and not in the table's order.

Column: 12672_2022_Article_508.nxml--Id
Caption: perfect diagnostic values (P < 0.05). MYC had an AUC of 0.7553 (95% CI 0.6773–0.833**2**)  The diagnostic value of hub genes in PCaMYCCXCR4CSRP1SNAI2MYL9ACTG2MYH11
Genes (7): CSRP1, MYH11, MYC, ACTG2, MYL9, SNAI2, CXCR4

Column: 12672_2022_508_MOESM5_ESM.doc-0-Gene_name
Caption: Supplementary file 5 (DOC 95 KB)
Genes (48): LGALS3BP, WNT5B, DAPK1, PER3, TNS1, GPRC5B, TGFBR3, PDLIM5, PLCL1, KRT14, ASPA, CXCR4, ATP2B4, BAMBI, PPP1R3C, KRT15, AGL, MYL9, SPOCK3, UAP1, ITPR1, FLNC, MCCC2, CSRP1, ACTG2, MYO6, RGN, ZNF185, MYH11, LAMB3, MYLK, ATP1A2, NCAM1, CYP4B1, BDH2, TRIB1, HSPB8, FHL1, GSTM3, AOC3, PRKCA, MYC, TRIM36, SNAI2, PTGIS, PRR16, CACNA1D, SIM2
